Source: Rummagene, which extracts columns of genes from supplementary tables. Genes are given as human symbols even where the study used another organism, and not in the table's order.

Genes (28): GEMIN5, NUDT5, EIF4E1B, EIF4E2, AGO2, IFIT5, CYFIP1, LSM1, NUDT3, NCBP2L, NUDT11, DCPS, LARP1, EIF4G3, CYFIP2, NCBP3, NUDT1, NUDT4B, NUDT7, EIF4E3, NCBP2, EIF4E, NUDT16L1, NUDT4, SNUPN, NUDT16, NUDT10, NCBP1
Column: CAM4-14-e70992-s010.xlsx-Sheet1-Genes

Genes (8): LARP1, NUDT11, EIF4E, WDR4, NCBP1, METTL1, NUDT4, EIF4G3
Column: CAM4-14-e70992-s004.xlsx-Sheet1-Gene_name

Paper: PMC12146900
